Source: Rummagene, which extracts columns of genes from supplementary tables. Genes are given as human symbols even where the study used another organism, and not in the table's order.

Genes (142): CLDN15, PGC, TLR7, FABP1, KRT8, IL17REL, LRIG1, MUC5AC, AREG, TLR10, APOA4, TLR5, CSF2RB, ATP2B1, PGA5, IL13RA1, ATP1A1, DMBT1, HOPX, DCLK1, TMEM38B, LGR5, CDH1, EPHB2, CCK, TJP1, CD24, SLC16A9, GHRL, VIL1, IL27RA, NOTCH3, KLF4, TRPM5, CSF3, TPH1, MUC2, JAM2, JUP, FGF10, TJP2, UCN3, IFIT3, DSC2, PIGQ, DSG2, KCNQ1, LTB, GSTM3, CHGA, PAX4, BMP4, IL10, CCKBR, ICAM1, TNF, NOTCH2, REG3G, ACKR3, SLC16A7, TLR9, GJB1, HRH2, CCL17, CLDN12, PLCG2, CLEC9A, GSTM1, DUOX1, MX1, CXCL16, CISH, ATP4A, IFNGR1, APLP2, IL18BP, TNFRSF18, HBEGF, TNFRSF1B, DEFB1, IL21R, TGFBI, CLDN2, GFI1B, ALPI, CLEC4A, SOX9, PRAP1, CSF2, CLDN3, TLR4, TNFRSF13C, AFP, MKI67, TLR3, ADAM17, NTS, APOC3, CLEC12A, CCL24, GCG, CCL2, APOA1, TJP3, IL1A, HDC, HSDL2, DSP, TLR1, EEF2, CCL20, ATOH1, IL25, IL19, FGF20, DLL1, TLR8, CLDN4, OCLN, BMI1, CHGB, CCL22, KRT7, TLR6, IL4I1, AQP4, SHH, CLDN7, F11R, HES1, TLR2, AGR2, VGF, OAT, LTBP2, TNFRSF25, NEUROG3, NOTCH1, POU2F3, REG4, MUC1, DUOX2
Column: Table_2.xlsx-TPM_counts_for_heat_maps-Unnamed_0
Caption: Click here for additional data file

Paper: PMC8456012
